Paper: PMC6047513
Source: Rummagene, which extracts columns of genes from supplementary tables. Genes are given as human symbols even where the study used another organism, and not in the table's order.

Column: nihms-977950.nxml--Assay_name
Caption: TaqMan® miRNA Reverse Transcription Kit using the protocol described in (Smirnova et al., 2015). **Table 1**  Primers used to determine gene and miRNA expressionBACT18SNESKi67PAX6GFAPOLIG2S100BGRIN1THGABRA1GAD1SYN1TBR1SNCAKEAP1NDUFB1ATP5C1ATP50CASP1CNPFOXO1SLC1A3FOXO4LMX1AFOXA2mmu-miR-124ahsa-miR-128ahsa-miR-132hsa-miR-133bmmu-miR-137RNU44
Genes (22): CASP1 ATP5F1C PAX6 TBR1 TH FOXO1 GFAP GABRA1 GAD1 LMX1A GRIN1 FOXO4 SNCA OLIG2 S100B FOXA2 NDUFB1 KEAP1 SLC1A3 NES CNP SYN1
